Paper: PMC8401900
Gene lists read by software from the paper's tables and supplementary files (Rummagene). Names were converted to human gene symbols, whatever the organism studied; row order is not kept.

Column: nutrients-13-02836.nxml--Unnamed_0
Caption: demonstrated the activation of many proinflammatory pathways by HFD, which were reversed by KrO (**Table 6**)  Upstream regulator analysis in the liverProinflammatoryCCL2CXCL12IL1BIFNA2IFNB1IFNGCSF1TNFNFKB1NFKBIARELARELSTAT1TICAM1Metabolism-RelatedACOX1PPARGC1ASCAPSREBF1SREBF2
Genes (19): CSF1 PPARGC1A SCAP IFNG REL RELA CCL2 TNF IFNA2 NFKB1 ACOX1 IL1B IFNB1 CXCL12 NFKBIA SREBF2 SREBF1 TICAM1 STAT1
